Paper: PMC8276549 (part 2 of 2)
Gene lists read by software from the paper's tables and supplementary files (Rummagene). Names were converted to human gene symbols, whatever the organism studied; row order is not kept.

Column: 41556_2021_706_MOESM2_ESM.xlsx-Supp_Table_6_DDA_GBI_infinite-Var7
Genes (1190): AAMP AATF ABCF3 ABR ACACA ACACB ACOT2 ACSL3 ACSL4 ACTG2 ACTL9 ACTN4 ADAMTS5 ADD3 ADSL AFDN AFG2B AGAP1 AGAP3 AGL AGO2 AGTPBP1 AGTRAP AHNAK AK2 AKT1 AKT1S1 ALB ALDH18A1 ALDH1A3 ALDH3A2 ALG5 ALMS1 ALYREF AMER1 AMPD2 ANK3 ANKRD28 ANLN ANP32D ANXA1 ANXA6 AP1M1 AP1S1 AP2M1 AP2S1 AP3B2 AP3D1 AP3M2 AP4B1 APC APOL2 AQR ARF4 ARFGAP2 ARFGAP3 ARFGEF1 ARFIP1 ARFIP2 ARG1 ARHGAP1 ARHGAP11A ARHGAP17 ARHGAP35 ARHGDIA ARHGEF1 ARHGEF2 ARL1 ARMC6 ARPC3 ARPP19 ASB6 ASCC2 ASMTL ATAD5 ATG4B ATG7 ATP11C ATP12A ATP13A3 ATP2B2 ATP4A ATP5F1A ATP6V0A1 ATP6V0D1 ATP6V1B1 ATP9A ATXN2 BABAM1 BACH1 BAG6 BASP1 BAZ1A BBS2 BCAT1 BCR BMP2K BORCS6 BSDC1 BUD23 BUD31 C1orf167 C1orf198 C4orf54 C7orf25 CA2 CA8 CALCOCO1 CALM1 CALML5 CALU CAMK1 CAMK1D CAMK4 CAMSAP2 CAMSAP3 CANX CAP1 CAP2 CAPNS1 CAPZB CASK CAV1 CBL CBX2 CCAR2 CCDC186 CCDC43 CCDC59 CCNA2 CCT3 CCT5 CD99L2 CDAN1 CDC16 CDC25C CDC27 CDC37 CDC42 CDK11A CDK12 CDK13 CDK15 CDK16 CDK17 CDK18 CDK20 CDK3 CDK5 CDK5RAP3 CDK6 CDKN2A CENPB CENPV CEP152 CEP192 CEP43 CEP85 CFAP410 CFAP97 CGN CHCHD3 CHCHD4 CHD1 CHD1L CHD4 CHD8 CHERP CHMP5 CHTF18 CHTOP CIAO1 CILK1 CIP2A CKAP2 CKAP5 CKM CKMT1A CLASP2 CLIC1 CLIC4 CLIP1 CLPB CMBL CMSS1 CMTR2 CMYA5 CNN2 CNNM3 CNOT10 CNOT3 COASY COG2 COG4 COG5 COIL COLGALT1 COMMD4 COMT COPB1 COPB2 COPE COPS4 COPS6 COPS7B COPZ1 CORO1B COTL1 CPNE2 CPNE3 CPNE4 CPNE5 CPNE6 CPNE7 CPNE8 CPNE9 CPSF2 CPVL CREB3L1 CRK CRTC1 CRYZ CSN2 CSNK1A1 CSNK1A1L CSNK1E CSNK2A2 CSRP1 CSTF3 CTDP1 CTNND1 CTPS1 CTTN CTU1 CTU2 CUEDC2 CUL3 CUL7 CUL9 CYB5R3 CYLD CYP4X1 DAGLB DAZAP1 DBN1 DBR1 DCAF13 DCAF8 DCK DCP1A DCTN2 DCTPP1 DDB1 DDI2 DDOST DDX10 DDX11 DDX19A DDX23 DDX39B DDX3X DDX42 DDX49 DDX5 DDX55 DDX59 DFFB DHFR DHRS7B DHX36 DIAPH1 DIAPH3 DLG1 DLG2 DLGAP5 DMXL1 DNAH10 DNAH9 DNAJB1 DNAJB12 DNAJB6 DNAJC21 DNAJC7 DNM1L DNM3 DNMBP DNMT1 DNPEP DOCK6 DOCK8 DONSON DOP1B DPCD DPH6 DPM1 DPP9 DPYSL2 DPYSL3 DRG2 DSC1 DSG1 DST DSTN DTNB DTYMK DUS2 DUS3L DUSP11 DUT DVL1 DYNC1H1 DYNC1LI2 DYNC2H1 EARS2 ECE1 ECM1 ECPAS ECT2 EED EEF1D EEF1E1 EEF2K EFHD2 EHD3 EIF2A EIF2B4 EIF3B EIF3H EIF3L EIF3M EIF4A1 EIF4A2 EIF4EBP2 EIF4G2 EIF4G3 ELAC2 ELANE ELMO2 ELOB EMC1 EMC2 EMD ENO2 ENOPH1 ENSA ENTR1 EP400 EPB41 EPB41L3 EPN1 ERC1 ERC2 ERH ERI1 ERICH1 ERLIN1 ERLIN2 ERVK3-1 ESYT1 ESYT2 EWSR1 EXOC1 EXOC3 EXOSC8 EXOSC9 EYA3 FAF1 FAM114A2 FAM120A FAM133B FAM168B FAM234B FBL FBXO30 FCHO2 FDPS FGFR1 FGFR3 FGFR4 FH FHIP2A FHL1 FHL3 FHOD1 FLYWCH2 FMNL2 FMNL3 FN3KRP FNBP1 FNBP1L FNTA FOXO3 FRK FSD1 GAMT GAN GAPDHS GATD1 GATD3 GBF1 GCA GCLC GCLM GDI2 GEMIN8 GET4 GFAP GFUS GGA1 GGA3 GGCT GIGYF2 GIT1 GMPPB GNAI1 GNAI2 GNAI3 GNAT2 GNB2 GNE GNG12 GNG5 GOLGA2 GOLIM4 GPATCH1 GPATCH4 GPN1 GPX1 GPX4 GRIPAP1 GSK3B GSTM3 GSTO1 GTF3C1 GTF3C2 GTF3C5 GTPBP2 H1-0 H1-1 H1-3 H1-6 H3-3A H3-3B H3C1 HACD3 HARS1 HARS2 HAT1 HAUS4 HAUS8 HBA1 HBA2 HCFC1 HCK HDAC1 HDAC2 HDGF HDLBP HEATR6 HEBP1 HECTD1 HELLS HERC2 HERC5 HINT1 HKDC1 HLA-A HLA-B HLA-C HMCES HMGB1 HMGB2 HMGXB4 HNRNPCL1 HNRNPCL2 HNRNPR HOOK1 HOOK3 HPF1 HSD17B12 HSD17B4 HSP90AA1 HSP90B1 HSPA8 HSPBP1 HSPD1 HSPH1 HTATSF1 HYOU1 IFRD1 IFT25 IFT57 IFT74 IGF1 IGF1R IKBKG IMP4 INAVA INPP4A INPP5F INTS4 IPO11 IPO5 IPO7 IQGAP2 IQGAP3 IQSEC1 IRS2 ISG20L2 ISOC1 ITCH ITGA5 ITPA ITPR3 KANK2 KAT7 KATNAL2 KATNB1 KDM1A KEAP1 KIF13A KIF13B KIF22 KIF2A KIF2C KIF3A KIFAP3 KLC4 KMT2B KNOP1 KNSTRN KNTC1 KPNA6 KPNB1 KPRP KRI1 KRR1 KRT12 KRT13 KRT17 KRT222 KRT23 KRT26 KRT32 KRT33A KRT34 KRT5 KRT74 KRT8 KRT81 KRT83 KRT84 KRT85 KRT86 KRT9 KTN1 L3HYPDH LAGE3 LANCL1 LARP7 LBR LCMT2 LDHAL6B LGALS3 LMAN2 LMBRD2 LMO7 LOXHD1 LPCAT1 LPCAT2 LPIN2 LRRC41 LRRC59 LRRFIP2 LSM1 LSM14B LSR LSS LTN1 LYPLAL1 LZTS2 MACF1 MACROH2A2 MAGED1 MAK MAP1S MAP2K2 MAP2K3 MAP2K4 MAP3K2 MAP3K3 MAP7 MAPK3 MAPK7 MAPK8IP3 MAPK9 MAPRE3 MARK1 MARK3 MARVELD2 MAST1 MAST2 MAST3 MAST4 MASTL MAT2B MATR3 MCRIP2 MDN1 MELK METTL1 METTL13 METTL2B MGMT MINDY3 MORF4L1 MPI MRPS5 MRTO4 MSI2 MTA1 MTAP MTR MTX2 MVK MYCBP MYCBP2 MYG1 MYH14 MYL6 MYL6B MYO5B MYO5C NAA25 NACA NANS NAP1L1 NAP1L4 NAPA NARS1 NAXE NBEA NDC80 NDRG3 NEBL NECAP2 NEDD4L NEDD8 NEDD8-MDP1 NEK3 NEK7 NELFCD NENF NEURL4 NF1 NFIC NFKB2 NFX1 NHERF1 NIP7 NIPBL NIT2 NKTR NME7 NMT2 NOB1 NOL10 NOL11 NOL8 NOMO1 NOMO3 NONO NOP16 NOP53 NOP58 NPEPPS NPM1 NRDE2 NSD2 NSDHL NSMCE3 NSUN5 NT5C2 NT5C3A NTMT1 NTPCR NUB1 NUBP1 NUBP2 NUDT16L1 NUDT21 NUF2 NUMB NUP210 NUP35 NUP54 NUP62 NUP93 NUTF2 NVL NXF1 OGA OPA1 OPTN ORC3 OSBPL10 OSBPL11 OSBPL9 OTULIN P4HA1 P4HB PA2G4 PABPC1L2A PABPC5 PACSIN3 PAF1 PAIP1 PAK3 PALS1 PAPOLA PAPSS1 PARG PARP2 PATL1 PC PCBP3 PCBP4 PCM1 PCYT2 PDCD2L PDCD6 PDE12 PDE4DIP PDIA3 PDLIM3 PDLIM4 PDPK1 PDXDC1 PEBP1 PEDS1-UBE2V1 PEX11B PFDN4 PFKM PFKP PFN2 PGD PGM3 PGP PGRMC1 PHF8 PHKA1 PHKB PIBF1 PIEZO1 PIK3C3 PIN1 PIP4K2B PIP5K1A PITPNB PKLR PLCB3 PLD3 PLEC PLEKHA5 PLEKHG3 PLOD1 PLOD3 PM20D2 PML PMVK PNMA2 PNPO PODXL2 POLD1 POLD3 POLDIP3 POLR1A POLR1B POLR1E POLR2L PPA2 PPIA PPIL1 PPIL4 PPME1 PPP1CA PPP1R12A PPP1R14C PPP1R2B PPP1R9A PPP2R2A PPP3CB PPP4C PPP4R1 PPP6C PPP6R3 PRKACB PRKACG PRKAR1A PRKAR1B PRKD2 PRKD3 PRMT5 PRPF3 PRPF40A PRRC2C PSAT1 PSMA1 PSMA3 PSMA8 PSMC5 PSMC6 PSMD1 PSMD10 PSMD6 PSMD8 PSMF1 PSMG2 PSPC1 PSPH PTBP2 PTK6 PTP4A2 PTPN11 PTPN13 PTPN18 PTRH2 PURB PXN QNG1 R3HDM1 RAB11A RAB11FIP1 RAB11FIP2 RAB13 RAB14 RAB18 RAB2A RAB30 RAB34 RAB35 RAB37 RAB39A RAB39B RAB3A RAB3C RAB5C RAB6A RAB6B RAB6D RAB7A RAB9B RABEP2 RABGGTB RAD21 RAD23A RAD50 RAE1 RALA RALB RALGAPA1 RALGAPA2 RALY RAP1B RAPGEF2 RAVER1 RB1 RBBP4 RBBP7 RBM39 RBMS1 RBMX RBMXL3 RC3H2 RCC1 RECQL4 REL RELA REPS1 RFC1 RIC8A RILPL1 RIOK1 RNASEH2A RNASEH2B RNF126 RNGTT RNPS1 RPAP2 RPL27A RPL36 RPL4 RPL9 RPN1 RPN2 RPP14 RPP38 RPRD1A RPS15 RPS27L RPS6KA3 RPS6KA6 RRAGB RRAGD RRBP1 RSL1D1 RTCA RTL8C RTRAF RUFY3 S100A9 SACM1L SAE1 SAFB SAMHD1 SAP18 SAR1A SAR1B SBF1 SBSN SCAF1 SCD SCFD1 SCIN SCML2 SCRIB SCYL1 SDCBP SEC13 SEC22B SEC23B SEC24D SEC61A1 SEC61B SEH1L SEPTIN8 SEPTIN9 SERPINB12 SESN2 SF3A3 SF3B2 SFPQ SFT2D2 SH3GL2 SH3GLB2 SHMT1 SHMT2 SHOC2 SIN3B SIPA1L1 SIRT1 SKA3 SLAIN2 SLC12A2 SLC12A4 SLC12A7 SLC1A5 SLC20A2 SLC25A5 SLC27A2 SLC4A7 SLFN11 SMAD4 SMAD9 SMAP1 SMARCA2 SMARCB1 SMARCD2 SMG1 SMG6 SMG8 SMN1 SMS SMU1 SND1 SNF8 SNRNP40 SNRPD2 SNRPF SNTB2 SNU13 SNX12 SORBS1 SORBS3 SORT1 SPATS2L SPC24 SPEN SPG11 SPG21 SPOUT1 SPRR3 SPTBN2 SPTBN4 SRA1 SRBD1 SRGAP2 SRP19 SRPK3 SRPRB SRSF10 SRSF9 SSB SSR4 ST13 STAG1 STAG2 STAT5B STAU2 STIP1 STK24 STRN4 STT3B STUB1 STX10 STX12 STXBP1 STXBP4 SUGP2 SUMO1 SUMO2 SUN1 SURF2 SURF6 SVIL SYNGR2 SYNRG SYP SYT2 TAB2 TAB3 TAF6L TARS1 TAX1BP1 TBC1D12 TBC1D24 TBC1D31 TBC1D4 TBC1D5 TBC1D9B TBCB TBCE TBKBP1 TBP TCP1 TDRD7 TECR TEPSIN TEX10 TFCP2 TFR2 TGM3 THUMPD1 THUMPD3 TKT TLK1 TLK2 TMED5 TMED9 TMEM97 TMF1 TMOD3 TMTC3 TMX1 TNRC6A TNRC6C TOM1 TP53 TP53BP1 TP53RK TPD52 TPD52L2 TPI1 TPM1 TPM3 TPT1 TRAF2 TRAF7 TRAPPC10 TRAPPC13 TRAPPC8 TRIM32 TRIM41 TRIO TRIP12 TRMT1 TRMT11 TRMT112 TRMT61A TSC1 TSNAX TSPYL1 TTC27 TTI1 TTI2 TUBA8 TUBB4A TUBB6 TUBG2 TUBGCP4 TUBGCP6 TUFT1 TUT4 TUT7 TWF1 U2AF1L4 UACA UAP1 UBA1 UBA3 UBE2C UBE2E1 UBE2E2 UBE2E3 UBE2G2 UBE2N UBE2V2 UBE3C UBE4A UBL5 UBLCP1 UBR5 UBXN7 UCK2 UFD1 UGP2 UNK UPF2 UPF3B URB2 USP13 USP15 USP16 USP8 UTP11 UTRN UXT VAPA VAPB VCP VDAC2 VIM VIPAS39 VLDLR VPS13C VPS16 VPS25 VPS37A VPS37B VPS37C VRK1 WARS1 WASF1 WASHC4 WASL WDFY1 WDHD1 WDR1 WDR11 WDR26 WDR41 WDR72 WDR77 WIPF2 WNK1 WNK2 XPNPEP1 XPO4 XRCC1 YARS1 YBX2 YLPM1 YTHDF2 YWHAE YWHAH ZC3H15 ZC3H4 ZCCHC17 ZFR ZNF207 ZNF277 ZNF326 ZNF382 ZNF428 ZNF479 ZNF525 ZNF66 ZNF689 ZNF800 ZZEF1

Column: 41556_2021_706_MOESM2_ESM.xlsx-Supp_Table_7_DDA_ATG_Rabs_APs-Unnamed_1
Genes (24): AP1B1 AP1G1 AP1M1 AP2A1 AP2A2 AP2B1 AP2M1 AP3B1 AP3B2 AP3D1 AP3M1 AP3S1 AP4E1 ATG13 ATG3 ATG4B ATG7 MYH9 RAB1B TBC1D10B TBC1D15 TBC1D5 VPS29 VPS35

Column: 41556_2021_706_MOESM2_ESM.xlsx-Supp_Table_8_DDA_ESCRT-Unnamed_1
Genes (30): ARRDC1 BROX CEP55 CHMP1A CHMP1B CHMP2A CHMP2B CHMP3 CHMP4A CHMP4B CHMP4C CHMP5 CHMP6 CHMP7 IST1 MVB12A MVB12B PDCD6 STAM STAM2 TSG101 UBAP1 VPS28 VPS37A VPS37B VPS37C VPS37D VPS4A VPS4B ZFYVE19

Column: 41556_2021_706_MOESM2_ESM.xlsx-Supp_Table_10_DIA-Unnamed_1
Genes (49): ANXA1 ANXA11 ANXA2 ANXA3 ANXA4 ANXA5 ANXA6 ANXA7 ARRDC1 ATG101 ATG13 ATG16L1 ATG2A ATG2B ATG3 ATG4B ATG7 BROX CEP55 CHMP1A CHMP1B CHMP2A CHMP2B CHMP3 CHMP4A CHMP4B CHMP4C CHMP5 CHMP6 CHMP7 IST1 MVB12A MVB12B PDCD6 PI4KB STAM STAM2 TSG101 UBAP1 ULK1 VPS28 VPS37A VPS37B VPS37C VPS37D VPS4A VPS4B WIPI2 ZFYVE19
